Paper: PMC9869633
Source: Rummagene, which extracts columns of genes from supplementary tables. Genes are given as human symbols even where the study used another organism, and not in the table's order.

Column: 13046_2022_2582_MOESM2_ESM.xlsx-Supplementary_Table_S4-Supplementary_Table_S4_Genes_showing_differential_expression_p_0_05_and_fc_100_in_Meso-CAFs_n_3_compared_to_PM_cells_n_31
Caption: The fibroblastoid cells, which could be verified as Meso-CAFs (Meso**1**)  Additional file 2: Supplementary Table S1. Overview of cell types used in the study. Supplementary Table S2. List of primers used for qRT-PCR and evaluation of germline DNA mutations. Supplementary Table S3. Genes investigated by next generation sequencing in the TruSight Oncology 500 panel. Supplementary Table S4. Differentially expressed genes of Meso-CAFs compared to PM cells. Supplementary Table S5. Genes with high fold change in Meso-CAFs compared to CAF-3. Supplementary Table S6. Numbers of identified proteins in the nuclear, cytoplasmic and supernatant fractions of Meso-CAFs and NLFs. Supplementary Table S7. Identified proteins of Meso-CAFs in the nuclear, cytoplasmic and supernatant fraction. Supplementary Table S8. Identified proteins of NLFs in the nuclear, cytoplasmic and supernatant fraction. Supplementary Table S9. Actively secreted proteins exclusively identified in Meso-CAFs or significantly upregulated compared to NLFs
Genes (73): ALDH1A1 FGF7 SGIP1 ACTG2 SELENOP A2M MAOB KRT18 GALNT15 LCE2B CXCL12 MFAP4 TMEM35A PRPH2 F10 LMOD1 GALNT5 TMEM204 IRAG1 PDGFRA KRTAP1-5 RFLNA ANKRD35 TBX4 ADAMTS8 WFDC1 COL15A1 PTGS1 HOXB9 CD248 LCE2C TRPA1 SLC7A14 HSD11B1 PPP1R14A SGCD KCNJ2 HEPH FBLN5 RGCC PLA2G5 ELN ACKR4 MMP3 LRRC17 PLPP7 RIPK4 FGL2 PLAC9 GREM2 ISLR MAL2 COX7A1 TCF21 HAS2 VWA5A BAALC LSAMP FMO3 EFS SPON1 MMP10 KRT8 HSPB7 C19orf33 PAMR1 SPON2 IGFBP5 HSPB2 HGF TPD52 ZNF521 FAM162B

Column: 13046_2022_2582_MOESM2_ESM.xlsx-Supplementary_Table_S5-Supplementary_Table_S5_Genes_showing_high_fold_change_fc_100_in_Meso-CAFs_n_3_compared_to_CAF-3
Genes (86): APOE DEFB1 RRM2 NFASC FGF9 MALL WNT2B FGFR2 SPC25 KRTAP2-3 TMTC2 SLCO2B1 HPD KIF20A NGEF ACKR3 CMKLR1 EFNB2 KCNK3 GPR171 KCNK12 SCARA5 LCE2B DOK5 PKMYT1 VIPR2 CPE TRIM63 LRRN3 EFCC1 RAI2 NKX2-3 PDPN NPTX1 PLA2G5 CDH2 GLP2R EMID1 LSAMP PCOLCE2 SLITRK6 NAP1L3 ZBTB16 PSG4 MAOB MECOM ELN SULF1 TMEM176A HAND2 PTGDR2 SLC22A3 COLGALT2 PROK1 CHI3L1 SOX9 C8orf34 PTGDS ASPM PIMREG KIAA1549L BCHE P2RY14 PITX2 GGT5 CDYL2 ADAMTS9 KRT19 CYTL1 SAPCD2 SKA3 DOK6 TMEM130 HOXA9 MMP10 SHCBP1 RNF128 PRSS2 TRABD2B TBX4 WNT4 TMEM176B TMEM200A SCUBE1 ZP1 CYP2S1

Column: 13046_2022_2582_MOESM2_ESM.xlsx-Supplementary_Table_S9-Unnamed_2
Genes (152): CD9 XYLT2 XYLT1 ECM1 ARSJ CTH DBH COL4A1 NCAM1 P4HA2 HSP90AB1 PROS1 VWA1 PERP SERPINF1 CHST12 GASK1B DNAJB11 IGFBP3 TMEM43 CPE APP HAPLN3 CXCL8 CRLF1 DCN SERPINA1 FMOD FSTL3 ANGPT4 SERPINE2 COL5A2 COL15A1 COL1A1 SERPINC1 TTR OLFML1 SERPING1 LOXL2 KLK10 LAMA2 PDCD1LG2 LY6G6C SPARCL1 BMP4 IGFALS BGN MATN3 ECM2 F9 SPON2 CDH2 COMP PXDN PAM PSG5 ABI3BP CCN1 ATG16L1 GPLD1 TF MMP10 SLIT2 LGALS3BP VEGFC THBS4 IGFBP6 F10 RNASE4 IFI35 KISS1 GLT8D1 TNFAIP6 CRIM1 DNAJC3 CCBE1 CCN2 FSTL1 NTN4 CFI TMED7 COL5A3 PRKCSH SERPINA3 FBLN2 SERPINB2 PSG4 ADAM17 SERPINE1 TMED2 STC2 PLXDC2 ERAP2 HSP90B1 ACE IGFBP5 GAL CHST14 TFPI2 COL11A1 SPOCK1 APLP2 IL6ST LYPD3 C2 GALNT15 SDF2 POSTN PODXL2 ISLR CNP VASN NRP1 MUC16 CCDC80 FBLN5 B4GALT1 CFH SOD3 HLA-B CLMP IL6 ADAMTS7 CNTN4 TSKU KAZALD1 ENPP2 SFRP1 QPCT ANGPT1 SPON1 ELN QSOX1 SPARC B3GNT9 CD59 FBN1 PCSK2 DKK3 LOXL3 CFD MMP2 CALR SRGN VCAN CNPY4 THBS2 PRELP COL2A1 FAM180A IL7R PRSS35
